Gene lists read by software from the paper's tables and supplementary files (Rummagene). Names were converted to human gene symbols, whatever the organism studied; row order is not kept.

Genes (8): C6, C5, C4A, C12orf57, C2, C3, C9, C7
Column: CMMM2019-1502318.nxml--L_mmHg_s
Caption: the LPN elements that refer to relevant studies [5, 17, 21] are shown in **Table 1**  Values of parameters in LPMC1C2C3C4C5C6C7C8C9C100.004650.02394C140.009975

Paper: PMC6378018
